Paper: PMC12260517 (part 1 of 4)
Gene lists read by software from the paper's tables and supplementary files (Rummagene). Names were converted to human gene symbols, whatever the organism studied; row order is not kept.

Column: can-24-0044_supplementary_tables_suppst.xlsx-ST2_SCCOHT_tumor_outliers-Unnamed_12
Genes (2209): A2M, A4GALT, AAAS, AAMDC, AARS1, AARS2, ABCA2, ABCA6, ABCA7, ABCB8, ABCE1, ABCF1, ABCF3, ABHD1, ABHD14B, ABHD17A, ABI2, ACAA1, ACAA2, ACAD8, ACADVL, ACAP1, ACCS, ACD, ACIN1, ACO2, ACP2, ACP5, ACSF2, ACTB, ACTL6B, ACTMAP, ACTR10, ADAM15, ADAMTS10, ADAMTS7, ADCY3, ADCY4, ADCY6, ADD1, ADGRB1, ADGRB2, ADH4, ADH5, ADH6, ADM, ADSL, AGAP3, AGER, AGPAT1, AGR2, AIP, AK2, AKAP8L, AKR7A2, AKT1, AKT2, AKTIP, ALDH7A1, ALG12, ALG13, ALG3, ALG5, ALG6, ALG8, AMDHD2, AMT, AMZ2, ANAPC11, ANAPC5, ANAPC7, ANGPTL4, ANKLE2, ANKRD11, ANKRD17, ANKRD28, ANKS3, ANKZF1, ANLN, ANTKMT, ANXA11, ANXA2, ANXA6, AP1G2, AP1M1, AP2A1, AP2M1, AP3M2, AP5Z1, APBB1, APEH, APEX1, APH1A, APLP2, APOM, APPBP2, AREL1, ARF4, ARFGAP1, ARFGAP2, ARFRP1, ARHGAP11A, ARHGAP25, ARHGAP30, ARHGAP4, ARHGAP45, ARHGAP9, ARHGDIA, ARHGEF1, ARHGEF11, ARHGEF12, ARHGEF18, ARHGEF25, ARHGEF28, ARHGEF40, ARHGEF7, ARID1A, ARID4A, ARIH2, ARMC10, ARMC12, ARMC6, ARMC8, ARMH1, ARPC3, ARPC4-TTLL3, ARRB2, ARRDC1, ARRDC2, ASCC2, ASH1L, ASH2L, ASIC1, ASL, ASNS, ASXL1, ATAD2, ATG13, ATG16L1, ATG16L2, ATG2A, ATG3, ATG4B, ATG4C, ATG7, ATG9A, ATL2, ATOX1, ATP1B3, ATP2C1, ATP2C2, ATP5F1A, ATP5F1B, ATP5F1E, ATP5MC1, ATP5MC2, ATP5MF, ATP5MJ, ATP5PB, ATP5PD, ATP6AP2, ATP6V0A1, ATP6V0B, ATP6V0D1, ATP6V0E2, ATP6V1A, ATP6V1B2, ATP6V1D, ATP8A1, ATPAF2, ATXN2L, ATXN3, ATXN7L3, AURKA, AVIL, B4GALNT1, B4GALNT4, B4GALT3, B9D1, BAD, BANF1, BAX, BBS1, BBS2, BCKDHA, BCL2L12, BCL6B, BCR, BECN1, BFAR, BHLHE40, BMAL1, BOC, BOLA2B, BORCS7, BORCS8, BRAT1, BRD4, BRD8, BRD9, BRICD5, BRIX1, BRK1, BRMS1, BRPF1, BRSK2, BSDC1, BSG, BTN3A2, C19orf33, C19orf53, C1QTNF12, C1orf159, C21orf58, C2CD2L, C4B, C6orf136, C8G, C8orf82, CACFD1, CACNA2D2, CACNB3, CACYBP, CALCOCO1, CALCOCO2, CALCRL, CALU, CAMK1, CAMK2G, CAMKV, CANX, CAPN1, CAPN15, CAPNS1, CAPRIN2, CARD9, CARMIL2, CASP2, CATSPERG, CAV1, CBLB, CBS, CBY1, CC2D1A, CC2D1B, CCDC106, CCDC107, CCDC12, CCDC120, CCDC125, CCDC14, CCDC142, CCDC150, CCDC159, CCDC17, CCDC183, CCDC24, CCDC32, CCDC43, CCDC61, CCDC90B, CCHCR1, CCKBR, CCL21, CCM2, CCNDBP1, CCNH, CCNI, CCNL1, CCNY, CCS, CCT3, CCT4, CCT5, CCT7, CCT8, CCZ1, CCZ1B, CD163, CD164, CD200R1, CD22, CD36, CD37, CD55, CD74, CD82, CD99, CDAN1, CDC42SE1, CDC42SE2, CDC45, CDCA5, CDHR5, CDK11A, CDK20, CDK4, CDK5, CDK5RAP1, CDK5RAP3, CDK7, CELF1, CELF2, CELSR3, CENATAC, CENPT, CENPU, CEP104, CEP131, CERKL, CERS4, CERS5, CFAP298-TCP10L, CFAP410, CFB, CFL1, CHAMP1, CHCHD1, CHCHD5, CHD1, CHD3, CHD8, CHKA, CHMP1A, CHMP4A, CHMP5, CHN1, CHORDC1, CHTF8, CIAO3, CIITA, CIMIP2B, CIRBP, CLASRP, CLEC2D, CLHC1, CLINT1, CLK2, CLK3, CLK4, CLN3, CLNS1A, CLPTM1, CLPTM1L, CLPX, CLSTN1, CLTA, CLYBL, CMC2, CNDP2, CNIH1, CNIH4, CNN2, CNOT2, CNOT8, CNP, CNPY2, CNTRL, COA1, COASY, COG6, COL1A2, COL3A1, COL4A2, COL5A3, COL7A1, COMMD4, COMMD8, COMMD9, COP1, COPA, COPE, COPG1, COPS3, COQ9, CORO1A, CORO1B, CORO7, COX5A, COX7A1, COX7A2, COX7B, COXFA4L2, CPEB2, CPNE2, CPNE6, CPSF1, CPSF4, CPSF7, CPT1B, CRACR2B, CRB1, CRTAP, CRTC2, CSDE1, CSE1L, CSF1, CSF3R, CSK, CSNK1D, CSTPP1, CTBP1, CTCF, CTDSP2, CTNNB1, CTNNBIP1, CTNND1, CTSA, CTSH, CTSW, CUL9, CUTA, CWF19L1, CXADR, CYB561A3, CYB5R1, CYB5R2, CYB5R3, CYBC1, CYC1, CYP27A1, CYRIB, D2HGDH, DAB2IP, DAGLB, DALRD3, DAP3, DAZAP2, DBN1, DBNDD2, DBNL, DCAF10, DCBLD1, DCN, DCTN2, DCTN3, DCTN4, DCXR, DDB2, DDHD1, DDHD2, DDOST, DDR1, DDX11, DDX17, DDX18, DDX19A, DDX20, DDX27, DDX39A, DDX39B, DDX3X, DDX41, DDX49, DDX50, DDX51, DECR1, DEDD, DEF8, DELE1, DENND1C, DENND5A, DENND6B, DESI1, DGAT1, DGCR2, DGKA, DGKB, DGKZ, DGLUCY, DGUOK, DHPS, DHRS1, DHRS2, DHRS4L2, DHX29, DHX36, DHX37, DHX38, DHX8, DICER1, DIMT1, DIO1, DLG4, DLG5, DLST, DMAC2, DMAP1, DMKN, DMPK, DMTF1, DMWD, DNAAF5, DNAJA4, DNAJB14, DNAJB2, DNAJB5, DNAJC17, DNAJC19, DNAJC2, DNAJC21, DNAJC4, DNAJC7, DNASE1L2, DNM1L, DNPEP, DOCK6, DPAGT1, DPH1, DPH5, DPM1, DPP7, DPY19L4, DRAM2, DRG2, DTWD1, DTX3, DUS1L, DVL2, DYNC1I2, DYNC1LI2, DYNLT1, DZIP3, E2F4, E2F5, E4F1, EBNA1BP2, EBPL, ECH1, ECHDC2, ECI1, ECI2, ECM1, ECSIT, EDRF1, EED, EFEMP2, EFL1, EGLN2, EHBP1, EHMT2, EIF2A, EIF2AK4, EIF2B4, EIF2S3, EIF3B, EIF3D, EIF3E, EIF3F, EIF3G, EIF3H, EIF3I, EIF3K, EIF3L, EIF3M, EIF4A1, EIF4A2, EIF4B, EIF4G1, EIF4G2, EIF4H, EIF6, ELAC2, ELAPOR2, ELAVL1, ELAVL2, ELMO3, ELOB, ELOC, ELOVL1, ELP2, ELP6, EMC1, EMC4, EME2, EMG1, EMID1, EML2, EML6, EMP1, EMP3, ENAH, ENKD1, ENO3, ENTPD6, ENY2, EPB41, EPHB6, EPHX1, EPN2, EPS8L1, ERAP1, ERBB2, ERBB3, ERCC1, ERCC2, ERCC5, ERF, ERGIC2, ERMARD, ESR2, ESRP2, ESYT1, ETF1, ETFA, ETHE1, ETV4, EXOC7, EXOSC1, EXOSC8, EZH1, FAAP20, FADS2, FAF2, FAM117A, FAM13A, FAM149B1, FAM177A1, FAM193B, FAM32A, FAM3A, FANCA, FAR2, FARP1, FARP2, FARSA, FAS, FASTKD1, FAU, FBL, FBLIM1, FBLN1, FBRSL1, FBXL19, FBXL3, FCGR2A, FCGRT, FCRLA, FCSK, FDFT1, FDPS, FERMT2, FERMT3, FGF12, FGFRL1, FGGY, FHL1, FHOD1, FIP1L1, FIS1, FKBP11, FKBP2, FKBP9, FLAD1, FLOT1, FN1, FNDC5, FNIP2, FNTB, FOXJ3, FOXK2, FRAT1, FTH1, FTSJ1, FTSJ3, FUT8, FUZ, FXR2, FXYD1, FXYD3, FXYD6, G6PC3, G6PD, GABARAPL1, GABBR1, GAD1, GAK, GALE, GALK1, GALNT10, GALNT11, GALNT2, GARS1, GATD1, GBA1, GBP2, GBP5, GCC2, GCDH, GDAP1L1, GDI1, GDI2, GFM2, GFUS, GGA1, GIMAP5, GIT1, GLB1L2, GLMN, GLS, GLYR1, GMFB, GMPPA, GMPPB, GMPR2, GNAS, GNG5, GNL1, GNL3, GNPAT, GNPTG, GORASP1, GOSR1, GOSR2, GPAA1, GPAM, GPATCH4, GPBP1, GPBP1L1, GPHA2, GPHRA, GPR108, GPR137, GPRASP1, GPS1, GPS2, GRB7, GRHL1, GRHL3, GRHPR, GRINA, GRIPAP1, GRN, GRPEL1, GRSF1, GRWD1, GSDME, GSTCD, GSTM2, GSTM4, GSTM5, GSTP1, GSTZ1, GTF2B, GTF2F1, GTF2H1, GTF2H2C, GTF2IRD2B, GTF3C3, GTF3C5, GTPBP3, GUK1, H3-3B, HACD1, HACL1, HACL2, HADHA, HAGHL, HAT1, HAUS1, HAUS2, HAUS3, HAUS4, HAUS5, HBA1, HCFC1R1, HDAC1, HDAC10, HDAC3, HDAC5, HDAC6, HDAC7, HDAC8, HDDC3, HDGF, HECTD1, HECTD2, HECTD3, HEMK1, HERC2, HERC4, HERPUD1, HERPUD2, HEXA, HEXD, HGH1, HGS, HIBCH, HIGD1A, HIKESHI, HINFP, HIRIP3, HLA-B, HLA-F, HLX, HMBS, HMG20B, HMGA2, HMGN1, HMOX2, HNRNPA1, HNRNPA2B1, HNRNPC, HNRNPD, HNRNPH1, HNRNPK, HNRNPLL, HNRNPM, HNRNPUL1, HOGA1, HOMER2, HOMER3, HOOK2, HP, HRAS, HSD17B14, HSD17B8, HSF4, HSH2D, HSPA4L, HSPA8, HSPB6, HSPG2, HTRA2, HTT, HYI, HYOU1, HYPK, IARS1, ICAM3, ICAM4, ICMT, IDH2, IDH3B, IDH3G, IFI27L1, IFI35, IFI44, IFI6, IFRD2, IFT122, IFT22, IFT80, IFT81, IGF2BP3, IGSF9, IKBKB, IL17RC, IL18, IL32, IL6ST, IMPACT, IMPDH2, INO80B, INO80E, INPP5J, INPP5K, INPPL1, INTS11, INTS13, INTS15, INTS6, INTS8, IP6K1, IPPK, IQGAP1, IRAK1, IRAK1BP1, IREB2, IRF1, IRF3, IRF7, IRX3, IST1, ISYNA1, ITGA3, ITGA7, ITGB1BP1, ITGB1BP2, ITGB4, ITGB7, ITIH4, ITK, ITM2C, ITPK1, ITPR1, IVNS1ABP, IZUMO1, JAK2, JAK3, JKAMP, JMJD8, JUND, JUP, KANK1, KANK3, KANSL1, KANSL2, KAT2A, KAT5, KATNB1, KAZALD1, KBTBD6, KCNC4, KCNT2, KCTD10, KCTD12, KCTD17, KDM2B, KDM4A, KDM8, KGD4, KIAA1191, KIF13A, KLC2, KLHL35, KLK1, KLK13, KMT5A, KNL1, KPNA2, KPNA6, KRI1, KRIT1, KRR1, KRTCAP2, KTN1, L3MBTL1, L3MBTL2, LAMA5, LAMB1, LAMB2, LAMP1, LAMTOR1, LAMTOR5, LAT, LCA5, LCAT, LCN2, LDHA, LDHD, LDLR, LEAP2, LENG8, LETMD1, LGALS1, LGALS3, LGALS3BP, LILRA6, LILRB1, LIMCH1, LMAN2, LMBR1L, LMF2, LMNTD2, LONP1, LPCAT3, LRIG3, LRP10, LRRC28, LRRC41, LRRC57, LRRIQ3, LRWD1, LSG1, LSM12, LSM14A, LSM7, LSR, LSS, LTA4H, LTAP1, LTBP4, LYPLA1, LYRM1, LZTFL1, MACF1, MACO1, MACROD1, MAGED1, MAGED4B, MAMDC4, MAN1B1, MAN2A2, MAN2C1, MAP2, MAP2K2, MAP3K11, MAP3K12, MAP3K7, MAP4K4, MAP7D1, MAPK12, MAPK13, MAPK8, MAPK8IP3, MAPKAPK5, MAPKBP1, MAPRE3, MAPT, MARCHF6, MARK3, MARK4, MARS1, MAT2B, MATCAP1, MATR3, MAZ, MBD1, MBD3, MBD6, MBOAT2, MBOAT7, MCAM, MCC, MCL1, MCM9, MCMBP, MCRIP2, MDH1, MDH2, MDK, MDM2, MDN1, MDP1, MECR, MED13L, MED15, MED16, MED19, MED24, MED31, MED8, MEIS3, MEST, METTL17, METTL23, METTL25B, METTL26, METTL3, METTL8, MEX3D, MFAP4, MFF, MFSD1, MFSD12, MFSD8, MGAT4B, MGST3, MIB2, MICAL1, MICALL2, MIEN1, MIGA1, MIIP, MINDY1, MKNK1, MKS1, MLEC, MLH1, MLST8, MMS19, MMS22L, MON2, MORF4L1, MOV10, MPDU1, MPDZ, MPHOSPH8, MPHOSPH9, MPP3, MPV17, MROH7, MRPL18, MRPL2, MRPL21, MRPL22, MRPL23, MRPL27, MRPL38, MRPL4, MRPL43, MRPL48, MRPL52, MRPL53, MRPL9, MRPS10, MRPS11, MRPS16, MRPS18A, MRPS18C, MSH5, MSMO1, MST1, MSTO1, MT2A, MTA1, MTCH1, MTDH, MTERF1, MTG1, MTHFD2L, MTIF2, MTMR11, MTMR14, MTO1, MTOR, MTREX, MTX1, MUC3A, MUS81, MVB12A, MXI1, MXRA8, MYG1, MYH11, MYH7B, MYL11, MYL6, MYL6B, MYL9, MYNN, MYO15B, MYO1F, MZB1, MZF1, MZT2A, N4BP2L2, NAA38, NAA40, NADK, NADSYN1, NAE1, NAGK, NAGPA, NAP1L1, NAPA, NAPB, NAPSA, NARF, NASP, NAXD, NBR1, NCAPD3, NCOR2, NCSTN, NDRG2, NDRG4, NDUFA13, NDUFA8, NDUFAF3, NDUFAF7, NDUFB1, NDUFB10, NDUFB4, NDUFB5, NDUFS2, NDUFS3, NDUFS7, NDUFV1, NEB, NECAB3, NECAP1, NECAP2, NECTIN2, NEDD8-MDP1, NEK7, NELFCD, NELFE, NEMF, NENF, NEXN, NF1, NFKB2, NFKBIZ, NGLY1, NICN1, NIF3L1, NINL, NIPSNAP2, NISCH, NIT2, NKG7, NKTR, NLRC5, NLRP2, NME1, NME3, NMRAL1, NMT2, NMU, NNT, NOC2L, NOL11, NOL7, NOMO1, NOMO3, NOP14, NOSIP, NOTCH4, NPAT, NPC2, NPDC1, NPFF, NPHP1, NPIPB4, NPLOC4, NPM1, NPNT, NPRL3, NPTN, NQO2, NR1H2, NR1H3, NR2C1, NR2F2, NR5A2, NREP, NRSN2, NSD2, NSFL1C, NSMCE1, NT5C2, NT5C3B, NTM, NTS, NUCB1, NUDC, NUDT16, NUDT16L1, NUDT22, NUDT9, NUMB, NUP160, NUP214, NUP85, NUP88, NUTF2, OAZ1, OBSCN, OBSL1, OCIAD1, OCRL, ODF2, OFD1, OGFOD2, OGFOD3, OGG1, ORAI3, ORM1, ORMDL1, ORMDL3, OS9, OSBPL2, OSBPL5, OSBPL9, OSGEP, OSGEPL1, OTUD5, OXA1L, P2RX4, P4HA1, P4HB, P4HTM, PA2G4, PABPC4, PABPN1, PAF1, PAFAH1B1, PAK1, PAM, PAN3, PANK4, PAOX, PAPOLA, PARD3B, PARL, PARP10, PBLD, PBX2, PCCA, PCCB, PCED1A, PCK2, PCNP, PCNX3, PCYT2, PDE4DIP, PDE7A, PDE8A, PDE8B, PDGFRA, PDHB, PDIA3, PDIA5, PDLIM7, PELP1, PEX1, PEX13, PEX19, PEX2, PEX6, PFAS, PFDN5, PFDN6, PFN1, PGK1, PGS1, PHAF1, PHC1, PHF1, PHF20L1, PHKA2, PHLDB1, PHYKPL, PICALM, PIEZO1, PIF1, PIGC, PIGF, PIGO, PIGQ, PIGT, PIGU, PIH1D1, PIN1, PIN4, PINK1, PINLYP, PIP4P1, PIP5K1A, PISD, PITHD1, PITPNM1, PITPNM3, PITRM1, PKD1, PKNOX1, PKP4, PLAA, PLAT, PLCD1, PLCD3, PLD3, PLEKHG3, PLEKHG5, PLOD1, PLP2, PLPPR3, PLSCR1, PML, PMS2, PNISR, PNKP, PNMT, PNPLA2, PNPLA6, PNPT1, PNRC1, PNRC2, POC1B, POFUT1, POLD1, POLD4, POLDIP3, POLE, POLG, POLK, POLL, POLR1C, POLR1G, POLR2E, POLR2G, POLR3C, POLR3E, POLR3GL, POMT1, POMZP3, POP5, PPDPF, PPFIA3, PPFIBP2, PPIH, PPIL2, PPIL3, PPIL4, PPP1CA, PPP1CC, PPP1R12C, PPP1R16A, PPP1R1A, PPP1R21, PPP1R7, PPP2CB, PPP2R1A, PPP2R3C, PPP2R5C, PPP2R5D, PPP4C, PPP4R1, PPP5C, PPP6R2, PPP6R3, PPT2, PQBP1, PRAM1, PRC1, PREB, PRELID1, PRIM1, PRKACA, PRKAG1, PRKRIP1, PRMT1, PRMT2, PRMT3, PRMT5, PRMT7, PRMT9, PROC, PRODH2, PROM2, PROSER3, PRPF38B, PRPF39, PRPF40A, PRPF40B, PRPF6, PRPSAP1, PRR13, PRR4, PRR5, PRRC2A, PRRC2C, PRXL2B, PSMA3, PSMA4, PSMB10, PSMB9, PSMC1, PSMC3, PSMC3IP, PSMC5, PSMC6, PSMD13, PSMD2, PSMD6, PSMD8, PSME1, PSME2, PSMG1, PSMG4, PSPH, PTBP1, PTCD3, PTCH1, PTGDS, PTGES2, PTGES3, PTK2, PTK7, PTPN12, PTPN18, PTPN2, PTPN23, PTPN7, PTPRA, PTPRB, PTPRE, PTPRS, PTRH1, PTRH2, PTTG1IP, PUF60, PUM1, PUM2, PURG, PVRIG, PYCR2, QARS1, QRICH2, QRSL1, R3HDM2, R3HDM4, RAB11A, RAB1A, RAB26, RAB34, RAB37, RAB40C, RAB5IF, RAB6A, RAB7A, RABAC1, RABGAP1, RABGGTB, RABL2A, RACGAP1, RACK1, RAD51, RAD52, RAD54L, RAD9A, RAN, RANBP17, RANGRF, RAP1B, RAP1GDS1, RAPGEF1, RARG, RARRES2, RARS2, RASA4, RASAL1, RASGRP4, RB1CC1, RBBP4, RBBP7, RBM12, RBM22, RBM26, RBM28, RBM33, RBM39, RBM4, RBM4B, RBM5, RBM6, RBM7, RBMX, RBMX2, RCCD1, RCHY1, RCOR3, RDH10, RDH11, REC8, RELA, RELB, RESF1, RETREG2, REV1, REV3L, REX1BD, REXO2, REXO5, RFC2, RFX5, RFXANK, RGL4, RGP1, RGS11, RHEB, RHOT1, RHOT2, RIN3, RIPK2, RIPOR1, RIT1, RMC1, RMDN3, RMND5B, RNASEH2C, RNASEK, RNF123, RNF14, RNF167, RNF207, RNF4, RNF40, RNF41, RNH1, RNPC3, ROBO1, ROBO2, ROBO3, ROGDI, RPA2, RPAIN, RPGR, RPL10, RPL12, RPL13, RPL13A, RPL17, RPL17-C18orf32, RPL18, RPL23, RPL23A, RPL24, RPL26, RPL27A, RPL28, RPL3, RPL30, RPL31, RPL34, RPL36, RPL36A, RPL37, RPL37A, RPL5, RPL6, RPL7, RPL7A, RPL7L1, RPL8, RPL9, RPLP0, RPLP1, RPN2, RPS13, RPS14, RPS15A, RPS18, RPS2, RPS20, RPS21, RPS23, RPS25, RPS27, RPS27A, RPS27L, RPS28, RPS3, RPS5, RPS6, RPS6KB2, RPS7, RPS9, RPUSD3, RRAD, RRAS, RRBP1, RRP8, RSKR, RSRC2, RTEL1, RTKN, RTN4, RUFY2, RUFY3, RUSF1, RXRB, SAMD14, SARAF, SARNP, SAT2, SBF1, SCAF8, SCAMP2, SCAMP3, SCAPER, SCARB1, SCMH1, SCML1, SCNN1B, SCP2, SCRIB, SDCCAG8, SDF4, SDR39U1, SEC11A, SEC13, SEC14L1, SEC14L2, SEC22C, SEC31B, SEC61A1, SEC63, SELENOF, SELENOM, SELENOP, SELENOS, SEMA4B, SEMA4D, SEMA6B, SEMA6C, SENP3, SENP6, SEPTIN1, SEPTIN2, SERPINI1, SF3A2, SF3A3, SGSH, SGSM3, SH2B3, SH3BGRL3, SH3D19, SH3GLB1, SH3GLB2, SHARPIN, SHC2, SHISA5, SHKBP1, SHMT2, SIGIRR, SIGLEC10, SIPA1L1, SIRAL1, SIRT2, SIRT7, SKIC8, SKP1, SLC11A1, SLC12A4, SLC12A7, SLC12A9, SLC16A7, SLC25A1, SLC25A10, SLC25A11, SLC25A15, SLC25A16, SLC25A23, SLC25A39, SLC26A6, SLC27A1, SLC27A3, SLC29A1, SLC2A11, SLC2A3, SLC30A3, SLC33A2, SLC35A3, SLC35B1, SLC35B2, SLC35B3, SLC35F5, SLC37A4, SLC38A10, SLC38A6, SLC38A7, SLC39A1, SLC39A9, SLC3A2, SLC41A3, SLC44A2, SLC49A3, SLC4A11, SLC4A5, SLC4A8, SLC4A9, SLC50A1, SLC52A2, SLC5A6, SLC6A8, SLC6A9, SLC75A1, SLC7A6, SLC8B1, SLC9D1, SLCO1A2, SLMAP, SLTM, SLX1A, SMARCA1, SMARCA4, SMARCC2, SMARCD3, SMARCE1, SMCHD1, SMG1, SMG5, SMG9, SMIM29, SMIM30, SMIM7, SMN1, SMN2, SMTN, SMUG1, SNAP23, SNAP47, SNAPC2, SNAPC3, SNAPIN, SNED1, SNF8, SNRNP27, SNRNP70, SNRPD3, SNRPE, SNW1, SNX1, SNX2, SNX25, SNX4, SNX5, SP110, SPATA20, SPEG, SPG11, SPHK2, SPIDR, SPIN1, SPINK7, SPINT1, SPOUT1, SPP1, SPTBN2, SRA1, SRC, SREBF2, SRP68, SRP9, SRRM2, SRSF10, SRSF11, SRSF5, SRSF6, SSH2, SSR1, SSR2, SSR4, SSX2IP, ST13, ST6GALNAC4, ST7L, STAP2, STARD3, STARD3NL, STAT5B, STIM1, STIMATE-MUSTN1, STING1, STK11, STK16, STK17A, STK25, STK36, STRAP, STRIP1, STUB1, STX16, STX18, STX5, STXBP2, STYXL1, SUCLA2, SUGP1, SULT1A1, SULT1A3, SUMF2, SUMO1, SUN1, SUN2, SUPT20H, SUPT4H1, SUPT5H, SUV39H1, SVIL, SYDE1, SYMPK, SYNE1, SYNE2, SYNM, SYP, SYT17, SYTL1, SYVN1, TAF1C, TAF1D, TANC1, TANK, TAOK3, TAPT1, TARBP2, TARDBP, TASOR, TBC1D10A, TBC1D10B, TBC1D15, TBC1D2B, TBCA, TBK1, TBL3, TBR1, TBX2, TCAIM, TCEA2, TCEAL4, TCERG1, TCF25, TCF7, TCIRG1, TCOF1, TCTN1, TEAD2, TECR, TEFM, TELO2, TEX30, TF, TFDP2, TFEB, TFR2, TFRC, TGFB1, THBS1, THOC1, THOC2, THTPA, THUMPD3, TIA1, TIMELESS, TIMMDC1, TINF2, TJP2, TKFC, TLE1, TLE4, TLE5, TM2D1, TM6SF1, TM7SF2, TM9SF1, TMC4, TMC6, TMCO1, TMCO6, TMED10, TMEM106C, TMEM107, TMEM131, TMEM132A, TMEM134, TMEM141, TMEM144, TMEM147, TMEM14B, TMEM14C, TMEM161A, TMEM175, TMEM208, TMEM230, TMEM243, TMEM25, TMEM256, TMEM259, TMEM39B, TMEM54, TMEM63A, TMEM68, TMEM69, TMEM70, TMUB2, TMX2, TMX3, TNFRSF1A, TNFSF12, TNIP1, TNK1, TNK2, TNNT1, TNS2, TNS3, TOE1, TOM1, TOM1L2, TOP3A, TOP6BL, TOR1AIP2, TP53I13, TPCN2, TPD52, TPGS2, TPM2, TPM3, TPP1, TPP2, TPR, TPRA1, TPRN, TPT1, TRADD, TRAF4, TRAPPC14, TRAPPC2B, TRAPPC2L, TRAPPC6B, TRIM13, TRIM16, TRIM21, TRIM27, TRIM3, TRIM37, TRIM41, TRIM5, TRMT1, TRMT1L, TRMT2A, TRNAU1AP, TRPM4, TRPM7, TRPT1, TSC22D1, TSEN54, TSLIG3C, TSPAN17, TSPAN3, TSPAN31, TSPAN4, TSPO, TSPYL2, TSR1, TSSC4, TSSK4, TTC12, TTC14, TTC19, TTC21A, TTC3, TTC31, TTC32, TTC5, TTC7B, TTF2, TTLL3, TTYH1, TTYH3, TUBB4B, TUBGCP4, TUT1, TUT4, TXNDC15, TXNRD1, TYMP, TYRO3, TYW3, TYW5, U2AF1, U2AF1L4, UACA, UBA2, UBAC2, UBAP2, UBC, UBE2A, UBE2B, UBE2C, UBE2F, UBE2G1, UBE2G2, UBE2J1, UBE2K, UBE2M, UBE2N, UBE2Q1, UBE2Q2, UBE2Z, UBE3C, UBN1, UBQLN1, UBR4, UBR7, UBXN1, UBXN6, UCK1, UFD1, UGGT2, UGP2, UIMC1, ULK2, UNC13D, UNC45A, UNK, UPF3A, UQCC1, UQCC3, UQCRC1, UQCRH, URI1, URM1, USE1, USF2, USP10, USP11, USP15, USP25, USP30, USP34, USP35, USP4, USP48, USP53, USP9X, UTP25, VAC14, VAMP2, VAMP7, VAPB, VARS1, VASP, VILL, VMP1, VPS25, VPS29, VPS37A, VPS51, VPS52, WAC, WAS, WASHC2C, WBP1, WDR13, WDR19, WDR26, WDR41, WDR45, WDR46, WDR48, WDR62, WDR74, WDR81, WDR83, WDR90, WDR91, WFS1, WHR1, WSB1, WSB2, WWP1, XAF1, XNDC1N, XPO1, XPO5, XPO6, XPOT, XRCC1, XRCC4, XRCC6, XYLT2, YDJC, YIF1A, YIF1B, YIPF1, YIPF2, YIPF3, YME1L1, YPEL4, YTHDF1, YWHAE, YWHAZ, YY1AP1, ZAP70, ZBTB11, ZBTB17, ZCCHC17, ZCCHC9, ZDHHC16, ZDHHC5, ZDHHC9, ZER1, ZFAND1, ZFAND2B, ZFAND6, ZFTRAF1, ZFYVE16, ZFYVE19, ZFYVE21, ZFYVE27, ZMIZ1, ZMYM4, ZMYM5, ZMYM6, ZMYND8, ZNF136, ZNF140, ZNF202, ZNF207, ZNF213, ZNF224, ZNF226, ZNF227, ZNF268, ZNF275, ZNF276, ZNF280D, ZNF286A, ZNF300, ZNF324B, ZNF331, ZNF335, ZNF346, ZNF347, ZNF414, ZNF440, ZNF446, ZNF561, ZNF562, ZNF576, ZNF577, ZNF611, ZNF638, ZNF655, ZNF687, ZNF688, ZNF692, ZNF729, ZNF773, ZNF83, ZNF852, ZNF875, ZNRD2, ZNRF1, ZSCAN9, ZSWIM8
